Gene lists read by software from the paper's tables and supplementary files (Rummagene). Names were converted to human gene symbols, whatever the organism studied; row order is not kept.

Genes (108): ABCA1, ACTA2, ADAR, AIM2, APOL6, ASPRV1, BATF2, BST2, BTN3A1, CARD16, CCL8, CEACAM1, CHMP5, CMPK2, CPT1B, CXCL10, DDX60, DHRS9, DHX58, DYNLT1, EIF2AK2, FBXO6, GADD45B, GALM, GBP1, GBP2, GBP3, GBP4, GBP6, HELZ2, HERC5, HERC6, HES4, HSH2D, IDO1, IFI35, IFI44, IFI44L, IFIH1, IFIT1, IFIT2, IFIT3, IFIT5, IFITM1, IFITM3, IRF7, IRF9, ISG20, LAP3, LGALS9, LY6E, MOV10, MT1A, MX1, NBN, NCOA7, NMI, NT5C3A, OAS1, OAS2, OAS3, OASL, OTOF, PARP10, PARP12, PARP14, PARP9, PHF11, PSMB9, RBCK1, REC8, RHBDF2, RIGI, RNF213, RSAD2, SERPING1, SOCS1, SP100, SP110, SP140, SPATS2L, SRBD1, STAT1, STAT2, TAP1, TAP2, TCN2, TIMM10, TMEM140, TNFAIP6, TNFSF10, TRAFD1, TRANK1, TRIM21, TRIM22, TRIM38, TRIM5, TRIM56, TRIM6, TYMP, UBE2L6, UNC93B1, WARS1, XAF1, ZBP1, ZC3HAV1, ZNF684, ZNFX1
Column: jciinsight-7-156341-s030.xlsx-ISG_Signature-Gene
Caption: Supplemental table 3

Genes (469): ABL1, ADA, ADAM17, ADAM8, AGER, AIF1, AIRE, AKT1, ANXA1, AP3B1, AP3D1, APBB1IP, ARG1, ARG2, ATG5, ATP7A, AZI2, B2M, BAD, BATF, BAX, BCL10, BCL11B, BCL2, BCL3, BCL6, BMP4, BTLA, BTN2A2, BTN3A1, CAMK4, CARD11, CASP3, CASP8, CAV1, CBFB, CBLB, CCDC88B, CCL19, CCL2, CCL21, CCL5, CCND3, CCR2, CCR6, CCR7, CCR9, CD151, CD160, CD1C, CD1D, CD2, CD209, CD24, CD27, CD274, CD276, CD28, CD300A, CD3D, CD3E, CD3G, CD4, CD40LG, CD44, CD46, CD47, CD5, CD55, CD6, CD7, CD70, CD74, CD80, CD81, CD83, CD86, CD8A, CD8B, CDC42, CDH26, CEACAM1, CEBPB, CGAS, CHD7, CLC, CLEC4A, CLEC4G, CLEC7A, CLPTM1, CORO1A, CR1, CRTAM, CSK, CTLA4, CTPS1, CTSL, CXADR, CYP26B1, CYRIB, DDOST, DLG1, DLG5, DLL4, DNAJA3, DOCK2, DOCK8, DPP4, DROSHA, DTX1, DUSP10, DUSP3, EBI3, EFNB1, EFNB3, EGR1, EGR3, EIF2AK4, ELF4, ENTPD7, EOMES, EPO, ERBB2, F2RL1, FADD, FANCA, FANCD2, FCER1G, FCGR2B, FGL1, FGL2, FKBP1A, FKBP1B, FLOT2, FOXJ1, FOXN1, FOXP1, FOXP3, FUT7, FYN, FZD5, FZD7, GATA3, GBA1, GLI2, GLI3, GLMN, GNRH1, GPAM, GPHRA, GPHRB, GPNMB, GPR183, GRAP2, GRB2, GSN, HAVCR2, HES1, HFE, HHLA2, HLA-A, HLA-DMB, HLA-DOA, HLA-DPA1, HLA-DPB1, HLA-DRA, HLA-DRB1, HLA-DRB3, HLA-E, HLA-G, HLX, HMGB1, HSPD1, HSPH1, ICAM1, ICOS, ICOSLG, IDO1, IFNA1, IFNA10, IFNA13, IFNA14, IFNA16, IFNA17, IFNA2, IFNA21, IFNA4, IFNA5, IFNA6, IFNA7, IFNA8, IFNB1, IFNE, IFNG, IFNK, IFNL1, IFNW1, IGF1, IGF2, IGFBP2, IHH, IL10, IL12A, IL12B, IL12RB1, IL15, IL18, IL18R1, IL1A, IL1B, IL2, IL20RB, IL21, IL23A, IL23R, IL27, IL27RA, IL2RA, IL36B, IL36R, IL4, IL4R, IL6, IL6R, IL6ST, IL7, IL7R, INS, IRF1, IRF4, ITGAL, ITK, ITPKB, JAG2, JAK3, JAML, JMJD6, KAT2A, KIF13B, KIT, KLRC1, KLRC4-KLRK1, KLRK1, LAG3, LAPTM5, LAT, LAX1, LCK, LCP1, LEF1, LEP, LEPR, LFNG, LGALS1, LGALS3, LGALS7B, LGALS9, LGALS9B, LGALS9C, LIG4, LILRB1, LILRB2, LILRB4, LMBR1L, LMO1, LOXL3, LRRC32, LY9, LYN, MAD1L1, MAFB, MALT1, MAP3K8, MAPK8IP1, MARCHF7, MDK, METTL3, MICA, MICB, MR1, MSN, MTOR, MYB, MYH9, NCAPH2, NCK1, NCK2, NCKAP1L, NCSTN, NDFIP1, NFATC2, NFKBID, NFKBIZ, NHEJ1, NKAP, NKX2-3, NLRC3, NLRP3, NOD2, NRARP, PAG1, PAK1, PAK2, PAK3, PATZ1, PAWR, PAX1, PCK1, PDCD1, PDCD1LG2, PDPK1, PELI1, PIK3CA, PIK3CD, PIK3CG, PIK3R1, PIK3R6, PKNOX1, PLA2G2D, PLA2G2F, PNP, PPP3CA, PPP3CB, PRDM1, PRDX2, PRELID1, PREX1, PRKAR1A, PRKCQ, PRKCZ, PRKDC, PRNP, PRR7, PSEN1, PSMB10, PSMB11, PTGER4, PTPN11, PTPN2, PTPN22, PTPN6, PTPRC, PYCARD, RAB27A, RAB29, RABL3, RAC1, RAC2, RAG1, RAG2, RARA, RASAL3, RASGRP1, RC3H1, RC3H2, RELB, RHOH, RIPK2, RIPK3, RIPOR2, RORA, RORC, RPL22, RPS3, RPS6, RSAD2, RUNX1, RUNX3, SART1, SASH3, SCGB1A1, SCRIB, SDC4, SELENOK, SEMA4A, SFTPD, SH3RF1, SHH, SIRPA, SIRPB1, SIRPG, SIT1, SLA2, SLAMF6, SLC11A1, SLC46A2, SLC7A1, SMAD3, SMAD7, SOCS1, SOCS5, SOCS6, SOD1, SOS1, SOS2, SOX12, SOX13, SOX4, SP3, SPINK5, SPN, SPTA1, SRC, SRF, STAT3, STAT5B, STK11, STOML2, SYK, TARM1, TBX21, TCF7, TCIRG1, TESPA1, TFRC, TGFBR2, THEMIS, THY1, TIGIT, TIPE2, TMEM131L, TMEM98, TMIGD2, TNFRSF13C, TNFRSF14, TNFRSF18, TNFRSF1B, TNFRSF21, TNFRSF4, TNFSF11, TNFSF13B, TNFSF14, TNFSF18, TNFSF4, TNFSF8, TNFSF9, TOX, TP53, TRAF6, TREML2, TREX1, TSC1, TWSG1, VAV1, VCAM1, VNN1, VSIG4, VSIR, VTCN1, WAS, WDFY4, WNT1, WNT4, XBP1, XCL1, YES1, ZAP70, ZBTB1, ZBTB16, ZBTB7B, ZC3H12A, ZC3H8, ZFP36L1, ZFP36L2, ZFPM1, ZMIZ1, ZNF683, ZP3, ZP4
Column: jciinsight-7-156341-s030.xlsx-Activation_Signature-Gene
Caption: Supplemental table 3

Genes (46): AGER, AZGP1, B2M, CD1A, CD1B, CD1C, CD1D, CD1E, CEACAM1, CTSC, CTSH, CYRIB, EMP2, FADD, FCGR2B, GZMM, HFE, HLA-A, HLA-B, HLA-DRA, HLA-DRB1, HLA-E, HLA-F, HLA-G, HPRT1, IL12A, IL12B, IL12RB1, IL23A, IL23R, IL7R, KLRC1, KLRD1, LILRB1, MICA, MR1, NECTIN2, PPP3CB, PRF1, PTPRC, PVR, RAB27A, RIPK3, SLC22A13, STX7, XCL1
Column: jciinsight-7-156341-s030.xlsx-Cytotoxicity_Signature-Gene
Caption: Supplemental table 3

Genes (199): ACADVL, ACSL1, ADA, ADAM7, AFP, AGAP1, AHNAK, ANXA3, AOPEP, ARG1, ATF6, ATP5MF, AUH, BAAT, BCL2A1, BHLHE40, BNIP2, BOP1, BRS3, CANX, CCDC47, CCDC93, CCL5, CCN3, CCR5, CCRL2, CD244, CELF4, CFH, CHL1, CISH, CIT, CIZ1, CKMT2, CLCA1, CLDN11, CLIC4, CNOT12, COCH, COL19A1, COPRS, CORO2B, CPA3, CRISP2, CRYBB2, CRYZ, CSF1, CSRP1, CTLA4, CTSE, CXCR3, CYP2A6, DMAP1, DOCK7, DPP7, DPT, DPY30, DUSP8, EEA1, EFHD2, EFNB3, EIF2AK2, ENTPD7, EOMES, EPCAM, EPHB6, ETV1, F2R, F2RL1, FASLG, FHL1, FJX1, FRMD5, GDAP1, GDNF, GEM, GJA1, GNPTAB, GPM6B, GSTM1, GSTM3, GTF3C4, GZMB, H1-4, H1-5, H2BC5, H3C7, HASPIN, HCFC1R1, HCN1, HINFP, HMGA2, HMX3, HOXC6, HOXD10, HTR2C, ID2, IFNG, IKZF4, IL10RA, IL1A, IMMT, KCNAB1, KCTD9, KGD4, KHK, KLRK1, KRT27, LAMC1, LCN2, LITAF, LRP10, MAP2, MITF, MMP14, MOCOS, MRPL17, MRPL48, MRPS18A, MRPS2, MYCL, MYH4, MYO1F, MYO6, MYRF, NDUFA13, NELFE, NQO1, OSBPL9, PARP1, PAWR, PBDC1, PCLO, PERP, PHF7, PHLDB2, PLSCR1, POLD2, POLR2C, PRDM1, PRRC1, PRXL2A, PTPN12, PTPRJ, RAB33B, RASGRF2, RBM15, RELN, RGS16, RHAG, RNF123, RPA2, RPS14, S100A13, SASH1, SCAND1, SCN7A, SCRG1, SEC14L1, SERPINB2, SERPINH1, SHMT2, SLC4A7, SLX9, SNRNP27, SPOCK2, ST6GALNAC2, STRA6, STX3, SUB1, SYPL1, SYT1, TBX15, TCTA, TERF1, TGM2, TJP1, TLN1, TLR7, TM4SF1, TMEM150A, TMEM266, TNFRSF1A, TNFRSF9, TNFSF10, TNNI1, TPK1, TRPC1, TRPC6, TUG1, UQCC5, VAMP5, VAMP7, VMP1, XCR1, YAP1, ZNF35, ZNF436, ZNF821
Column: jciinsight-7-156341-s030.xlsx-Exhaustion_Signature-Gene
Caption: Supplemental table 3

Genes (903): ABHD17A, ABRACL, ACAP1, ACTB, ACTG1, ACTN4, ACTR2, ADAR, ADGRE5, ADRM1, AHI1, AHNAK, AHR, AIP, AKAP13, AKNA, ALOX5AP, AMD1, ANAPC16, ANKRD12, ANKRD28, ANP32B, ANXA1, ANXA2, ANXA5, ANXA6, APOBEC3G, APRT, AREG, ARF1, ARF4, ARF6, ARGLU1, ARHGAP15, ARHGDIB, ARID4B, ARID5B, ARL4A, ARL4C, ARL6IP4, ARL6IP5, ARLN, ARPC1B, ARPC2, ARPC3, ARPC4, ARPC5, ATF4, ATP1B1, ATP1B3, ATP2B1, ATP5F1A, ATP5F1C, ATP5F1D, ATP5F1E, ATP5IF1, ATP5MC2, ATP5MC3, ATP5ME, ATP5MF, ATP5MG, ATP5MJ, ATP5MK, ATP5PD, ATP5PF, ATP6V0E1, ATP6V1G1, AURKAIP1, B4GALT1, BATF, BBLN, BCAS2, BCLAF1, BHLHE40, BIRC3, BRD2, BRK1, BST2, BTF3, BTG1, BTG2, BTG3, BZW1, C11orf58, C12orf57, C19orf53, C1QBP, C9orf78, CACYBP, CALM1, CALM2, CALM3, CALR, CAP1, CAPG, CAPZA1, CAPZB, CARD16, CAST, CCDC107, CCDC85B, CCL4, CCL5, CCND2, CCNI, CCNL1, CCR6, CCT3, CCT4, CD164, CD2, CD247, CD27, CD37, CD3D, CD3E, CD3G, CD44, CD48, CD52, CD53, CD55, CD63, CD69, CD7, CD74, CD81, CD82, CD8A, CD8B, CD96, CD99, CDC37, CDC42, CDC42SE1, CDC42SE2, CDKN1B, CDV3, CEMIP2, CFL1, CFLAR, CHCHD2, CHD1, CHD2, CHMP2A, CIAO2B, CIB1, CIRBP, CLDND1, CLEC2B, CLEC2D, CLIC1, CLK1, CLTA, CLU, CNBP, CNOT6L, COMMD6, COPE, COPS9, CORO1A, CORO1B, COTL1, COX4I1, COX5A, COX5B, COX6B1, COX6C, COX7A2, COX7A2L, COX7C, COX8A, COXFA4, CREM, CRIP1, CSRNP1, CST7, CTLA4, CTSC, CTSW, CUTA, CXCL13, CXCR4, CYBA, CYCS, CYLD, CYTH1, CYTIP, DAD1, DBI, DDIT4, DDX17, DDX18, DDX21, DDX24, DDX3X, DEK, DNAJA1, DNAJB1, DNAJB6, DNTTIP2, DOK2, DRAP1, DSTN, DUSP1, DUSP10, DUSP2, DUSP4, DUSP5, DYNLL1, DYNLRB1, EDF1, EEF1A1, EEF1B2, EEF1D, EEF2, EFHD2, EID1, EIF1, EIF1AX, EIF2AK2, EIF2S2, EIF3E, EIF3F, EIF3I, EIF4A2, EIF4A3, EIF4G2, EIF5, ELF1, ELOB, ELOC, EMB, EML4, EMP3, ENO1, EPC1, EPSTI1, ERH, ERP29, ETF1, ETFB, ETS1, EVL, EZR, FABP5, FAM107B, FAM177A1, FAU, FCER1G, FGFR1OP2, FKBP1A, FKBP5, FKBP8, FLNA, FMNL1, FNBP1, FOS, FOSB, FOSL2, FOXP1, FOXP3, FTH1, FTL, FUS, FXYD5, FYB1, FYN, G3BP2, GABARAPL1, GADD45A, GADD45B, GAPDH, GBP1, GBP2, GBP5, GIMAP4, GIMAP7, GLIPR1, GLRX, GLS, GMFG, GNAI2, GNAI3, GNAS, GNG2, GNG5, GNLY, GPBP1, GPR183, GPSM3, GPX4, GSPT1, GSTK1, GSTP1, GTF3A, GUK1, GZMA, GZMB, GZMH, GZMK, GZMM, H1-10, H1-2, H1-4, H2AZ1, H2AZ2, H3-3A, H3-3B, H4C3, HCST, HERC5, HERPUD1, HIGD2A, HINT1, HLA-A, HLA-B, HLA-C, HLA-DPA1, HLA-DPB1, HLA-DQB1, HLA-DRB1, HLA-E, HLA-F, HMGB1, HMGB2, HMGN1, HMGN2, HNRNPA0, HNRNPA1, HNRNPA2B1, HNRNPA3, HNRNPC, HNRNPDL, HNRNPF, HNRNPH1, HNRNPH3, HNRNPK, HNRNPR, HNRNPU, HNRNPUL1, HOPX, HSP90AA1, HSP90AB1, HSP90B1, HSPA1A, HSPA1B, HSPA5, HSPA8, HSPA9, HSPB1, HSPD1, HSPE1, HSPH1, ICAM3, ICOS, ID2, IDI1, IDS, IER2, IFI16, IFI35, IFI44, IFI44L, IFI6, IFIT1, IFIT2, IFIT3, IFITM1, IFITM2, IFNG, IKZF1, IKZF3, IL2RG, IL32, IL7R, ILF2, IQGAP1, IRF1, IRF7, ISCA1, ISCU, ISG15, ISG20, ITGB1, ITK, ITM2A, ITM2B, IVNS1ABP, JAK1, JAML, JMJD1C, JMY, JOSD1, JPT1, JUN, JUNB, JUND, KDM6B, KDSR, KLF2, KLF6, KLRB1, KLRD1, KMT2E, KRT10, KRTCAP2, LAMTOR4, LAMTOR5, LAPTM4A, LAT, LCK, LCP1, LDHA, LDHB, LEPROTL1, LGALS1, LGALS3, LIMD2, LITAF, LMNA, LMO4, LRRFIP1, LSM7, LSP1, LTB, LY6E, MAP1LC3B, MAP3K8, MATK, MBNL1, MBP, MCL1, MECP2, METRNL, METTL9, MIF, MORF4L1, MRPS21, MRPS6, MSN, MT-ATP6, MT-CO1, MT-CO2, MT-CO3, MT-CYB, MT-ND1, MT-ND2, MT-ND3, MT-ND4, MT-ND4L, MT-ND5, MT1X, MT2A, MX1, MX2, MYADM, MYH9, MYL12A, MYL12B, MYL6, MZT2A, MZT2B, N4BP2L2, NACA, NAMPT, NAP1L1, NASP, NCOR2, NDFIP1, NDUFA1, NDUFA11, NDUFA12, NDUFA13, NDUFA6, NDUFB1, NDUFB10, NDUFB11, NDUFB7, NDUFB8, NDUFS5, NDUFV2, NEDD8, NEU1, NFE2L2, NFKB1, NFKB2, NFKBIA, NIBAN1, NINJ1, NKG7, NKTR, NOL7, NOP53, NOP58, NPM1, NR3C1, NR4A1, NR4A2, NR4A3, NSD3, NT5C3A, NUB1, NUCKS1, NUCLEOLIN, NUDC, OAS1, OASL, OAZ1, OCIAD2, ODC1, OST4, OSTF1, PABPC1, PAIP2, PAK2, PARK7, PARP14, PBXIP1, PCBP1, PCBP2, PDCD4, PDCD5, PDCL3, PDE4B, PDE4D, PDIA6, PEBP1, PET100, PFDN2, PFDN5, PFN1, PGAM1, PGK1, PHF11, PHF20, PHLDA1, PIK3R1, PIM3, PKM, PLAAT4, PLEKHO1, PLIN2, PLP2, PLSCR1, PMAIP1, PNISR, PNRC1, POLR2K, POLR2L, POMP, PPDPF, PPIA, PPIB, PPM1G, PPM1K, PPP1CB, PPP1R15A, PPP1R2, PPP2R5C, PRDM2, PRDX1, PRDX5, PRDX6, PRELID1, PRF1, PRNP, PRPF38B, PRR13, PRRC2C, PSMA7, PSMB3, PSMB8, PSMB9, PSMC5, PSMD7, PSMD8, PSME1, PSME2, PTGER4, PTGES3, PTMA, PTMS, PTP4A1, PTPN22, PTPRC, RAB11FIP1, RAB21, RAB8B, RABAC1, RAC1, RAC2, RACK1, RAN, RANBP1, RANBP2, RAP1A, RAP1B, RBIS, RBM39, RBM8A, RBPJ, RBX1, REL, RESF1, RGCC, RGS1, RGS10, RGS2, RHOA, RHOG, RHOH, RNASET2, RNF19A, RNF213, RNF7, RNMT, ROMO1, RORA, RPL10, RPL10A, RPL11, RPL12, RPL13, RPL13A, RPL14, RPL15, RPL17, RPL18, RPL18A, RPL19, RPL21, RPL22, RPL22L1, RPL23, RPL23A, RPL24, RPL26, RPL27, RPL27A, RPL28, RPL29, RPL3, RPL30, RPL31, RPL32, RPL34, RPL35A, RPL36, RPL36A, RPL36AL, RPL37, RPL37A, RPL38, RPL39, RPL4, RPL41, RPL5, RPL7, RPL7A, RPL8, RPL9, RPLP0, RPLP1, RPLP2, RPS10, RPS11, RPS12, RPS13, RPS14, RPS15, RPS15A, RPS16, RPS18, RPS19, RPS2, RPS20, RPS21, RPS23, RPS24, RPS25, RPS26, RPS27, RPS27A, RPS27L, RPS28, RPS29, RPS3, RPS3A, RPS4X, RPS5, RPS6, RPS8, RPS9, RPSA, RSAD2, RSL24D1, RSRC2, RSRP1, RTRAF, RUNX3, S100A10, S100A11, S100A4, S100A6, SAMD9, SAMD9L, SAMSN1, SAP18, SARAF, SAT1, SBDS, SCAND1, SDCBP, SEC11A, SEC11C, SEC61B, SEC62, SELENOH, SELENOK, SELENOT, SEM1, SERBP1, SERF2, SERINC1, SERP1, SERPINB1, SERPINB9, SF1, SF3B1, SF3B6, SFPQ, SFXN1, SH3BGRL, SH3BGRL3, SHFL, SIRAL2, SKAP1, SKP1, SLC25A3, SLC25A5, SLC25A6, SLC2A3, SLC38A1, SLC3A2, SLFN5, SMAP2, SMCHD1, SMDT1, SNRPB, SNRPD1, SNRPD2, SNRPD3, SNRPE, SNRPF, SNRPG, SNU13, SOCS1, SOD1, SON, SP100, SP110, SPCS1, SPOCK2, SPTAN1, SQSTM1, SRGN, SRP14, SRRM1, SRSF10, SRSF11, SRSF2, SRSF3, SRSF5, SRSF7, SSBP1, SSR2, SSR3, ST13, STAM, STAT1, STAT3, STK17A, STK17B, STK4, SUB1, SUMO1, SUMO2, SURF4, SYAP1, SYNE2, SYTL3, TAF1D, TAF7, TAGLN2, TANK, TAP1, TAPBP, TAX1BP1, TBC1D10C, TBCA, TCEA1, TCF25, TENT5C, TERF2IP, TGFB1, TIGIT, TIMP1, TIPARP, TLE5, TMA7, TMBIM6, TMEM123, TMEM258, TMEM50A, TMSB10, TMSB4X, TNFAIP3, TNFAIP8, TNFRSF18, TNFRSF1B, TNFRSF4, TNFRSF9, TNFSF10, TNFSF14, TNFSF9, TOB1, TOMM20, TOMM7, TOP1, TPI1, TPM3, TPM4, TPR, TPT1, TRA2A, TRA2B, TRAPPC1, TRAT1, TRIM22, TRIR, TSC22D3, TSPO, TSPYL2, TTC39C, TUBA1A, TUBA1B, TUBA4A, TUBB4B, TXN, TXNIP, TYMP, TYROBP, UBA52, UBB, UBC, UBE2A, UBE2B, UBE2D2, UBE2D3, UBE2L3, UBE2L6, UBE2S, UBL5, UBXN1, UGP2, UQCR10, UQCR11, UQCRB, USP15, USP18, USP36, UXT, VAMP8, VDAC1, VDAC2, VIM, VPS28, VPS37B, WDR83OS, WIPF1, WNK1, WTAP, XAF1, XBP1, XCL1, XCL2, XRN1, YBX1, YPEL5, YWHAB, YWHAE, YWHAQ, YWHAZ, ZC3H12D, ZC3H15, ZC3HAV1, ZFAND5, ZFP36, ZFP36L1, ZFP36L2, ZNF331, ZNF706
Column: jciinsight-7-156341-s029.xlsx-SuppTable2-gene
Caption: Supplemental table 2

Paper: PMC9089784
